Paper: PMC12747436
Gene lists read by software from the paper's tables and supplementary files (Rummagene). Names were converted to human gene symbols, whatever the organism studied; row order is not kept.

Column: pcbi.1013384.s013.xlsx-Sheet1-ENSG00000000003
Genes (360): ADAMTS14, ADGRF1, ADORA2A, AGR3, AIF1, AJM1, AKAP1, AKAP12, ALS2CL, AMOTL2, ANKS4B, ANTXR1, APOBR, ARHGEF38, ARPP21, ARRB1, ASIC4, AXL, AZU1, BAIAP2L1, BCAR1, BCL2L1, BCL2L15, BICDL2, BIN1, BNC1, BTC, C10orf90, C12orf56, C18orf54, C19orf33, C1orf116, C1orf210, C9orf152, CALD1, CAMSAP3, CAPN8, CARD10, CASZ1, CAV1, CAV2, CAVIN1, CAVIN2, CCDC198, CCDC80, CCN1, CD244, CD247, CD276, CD3D, CD3E, CD6, CD7, CDC42BPB, CDC42BPG, CDC42EP4, CDH11, CDH17, CDHR5, CDKN2AIP, CDR2L, CEACAM5, CEACAM6, CEBPA, CEP170B, CFL2, CHIC2, CLDN7, CLRN3, CMTM4, COL18A1, COL4A5, COL4A6, COL6A1, COL6A2, CRB3, CRIM1, CSAG1, CSF3R, CST6, CTBP2, CTDP1, CTNND1, CTTN, CXXC1, CXXC5, DENND1C, DLK2, DMTN, DNER, DOC2B, DOP1A, DSC3, DSG3, DYM, EHD2, ELAPOR1, ELP2, EMX2, EPCAM, EPHA2, EPHB4, EPN3, EPS8L3, ERFE, ERO1B, ESRP1, ESRP2, FAT2, FCGR1A, FERMT2, FGFBP1, FLI1, FOXD4, FRMD6, FSTL1, FZD5, GAS2L3, GFI1B, GIMAP5, GIMAP6, GJB3, GJB4, GJB5, GNG12, GOLT1A, GP6, GPR173, GPR87, GPRC5A, GRAMD1A, GRHL2, GSDME, GTF2H1, GTF2IRD1, GYPE, HAPLN3, HAUS1, HAVCR1, HBG2, HCAR2, HCAR3, HDHD2, HEMGN, HID1, HNF1A, HNF4A, HOXC10, HOXC11, HOXC13, HOXC6, HOXC8, HOXC9, HPS5, HSPG2, HYCC1, ICA1, ID4, IER3IP1, IGFBP6, IGLL1, IL1A, IL1B, IQANK1, ITGA2B, ITGA3, ITGA5, ITGB3, ITGB4, ITK, IYD, KCNH2, KDF1, KDM4B, KEL, KIAA1328, KIRREL1, KRT13, KRT14, KRT16, KRT17, KRT5, KRT6A, KRT80, LAD1, LAMA3, LAMB3, LAMC2, LAPTM4B, LARP6, LBH, LCA5, LCN2, LEF1, LGALS4, LMX1B, LST1, MAGEA12, MAGEA2B, MAGEA3, MAGEA6, MAGI1, MAL2, MARVELD3, MBD1, MFGE8, MIA, MLANA, MMP24, MNAT1, MORN2, MPDZ, MPIG6B, MSN, MSRB3, MXRA7, MYL4, MYO1A, MYO1F, MYO5A, MYOF, NACAD, NCKAP1, NCS1, NECTIN2, NECTIN4, NHSL3, NKD1, NPHP1, NR3C1, OVOL2, PARVA, PARVG, PCDHB10, PCDHB11, PCDHB12, PCDHB13, PCDHB14, PCDHB7, PCDHB8, PCDHB9, PDLIM7, PDZD8, PDZK1IP1, PERP, PFN2, PIANP, PIAS2, PLEKHA6, PLEKHG3, PLP1, PMEL, PPP1R27, PPP1R9A, PPP4R4, PRAM1, PRICKLE1, PRLR, PROM2, PROS1, PRR15L, PRSS23, PRSS8, PRTN3, PSD4, PSMA1, PTPN21, PURG, RAB13, RAB25, RAB38, RAB40C, RBFA, RET, RGS20, RHCE, RIPOR3, RMP24, ROPN1B, RPRD1A, RUSC2, S100A2, S100A5, S100B, SACK1B, SACK1E, SCEL, SDC2, SDC4, SEC23A, SELENBP1, SERPINB2, SERPINB5, SERPINE1, SH3BGRL2, SH3BP4, SHTN1, SKA1, SLA2, SLC31A2, SLC35D3, SLC38A6, SLC45A2, SLC49A4, SMARCA1, SMPDL3B, SNCA, SNX7, SORBS1, SPACA4, SPINT1, SPTA1, SYDE1, TACC1, TBX3, TEAD1, TFF3, THRB, TIMM21, TINAGL1, TJP1, TM4SF5, TMC4, TMEM125, TMEM229B, TMEM40, TMEM59L, TMPRSS2, TNFRSF12A, TOM1L1, TOX3, TP53I11, TPGS2, TRAPPC8, TRERF1, TRIB2, TRIM29, TTC24, TXNL1, TXNL4A, UNC5B, UPK2, VASN, VCAN, VEGFA, VGLL1, VIL1, VPREB1, WASL, WDFY3, WDR7, YAP1, ZAP70, ZBED2, ZNF205, ZNF236, ZNF24, ZNF397, ZNF407, ZSCAN30
